Source: Rummagene, which extracts columns of genes from supplementary tables. Genes are given as human symbols even where the study used another organism, and not in the table's order.

Genes (157): MAD1L1, PRKAG2, BCAS3, AKAP7, PHB1, FAM13A, SH3TC2, FOLH1, CYP11B2, KIAA0753, CDK6, NAB1, PKD1, SUGCT, FGD5, SLC8A1, SF3A3, NME7, SUFU, CLCN6, METTL21A, CRK, FOSL2, PHIP, LHFPL2, DDX19B, PLCE1, FBN1, PALLD, GDPD1, MAPK4, SLC39A13, TNRC6A, TUBD1, HIVEP3, NUS1, CYP2C19, ATF1, CELA2A, UNC13D, ANKRD13A, S1PR2, COX14, PODXL, SLC2A4, ATP2B1, GOSR2, CNNM2, CACNB2, CD46, PRKAG1, MAP4, PHACTR1, ZFP91, ESR1, SMG6, CEP68, LDAH, COL21A1, PRRC2A, NUP160, NMT1, SLC39A8, ITGB5, CDC16, BRD4, AGAP5, ARVCF, ZFAT, MRC2, PAQR5, TRIM59, HEATR5B, OR2B6, ENPEP, ZNF318, ADCY3, USP36, NPNT, ARHGAP24, NOB1, NOS3, ARHGEF3, SNTG1, PDGFRA, HOXC4, WNT2B, PPP6C, SIPA1, FGF5, JPH2, CSK, FN1, OR4A15, CFDP1, KDM6B, RERE, ADRB1, TBXAS1, INSR, MCF2L, PRKCE, CACNA1D, NOX4, SYT13, PLEKHG1, TCF7L2, GUCY1A1, TWIST1, SVEP1, EXD1, NPR3, KCNK3, SH2B3, CAMK2B, KCNJ11, PRDM6, LEF1, HHIPL1, KLF14, PRRT1, H1-7, RGL3, ZNRF3, SPSB1, CASZ1, NFKBIA, ACE, ARL17A, CABCOCO1, RGS19, FBN2, SWAP70, ULK4, C20orf203, LSP1, PTPN11, SLC7A1, TNS1, MRPL35, FER, EIF2AK4, HSF2BP, OCIAD1, PAFAH1B2, H4C3, NADK, ABHD17C, ZNF831, JAZF1, MYO9B, PLEKHA7, GTF2B, SLC4A7, FES, PAX2, SOX6
Column: NIHMS1511350-supplement-2.xlsx-ST2a-Unnamed_9
Caption: and non-Hispanic Native Americans representing 18.8%, 6.7%, 0.77% and 0.85% of the population respectively (**Supplementary Table 1**)

Genes (57): TWIST1, PLXNC1, SOX6, SLC24A3, CHMP1A, SLMAP, CCDC141, ULK4, WWP2, NAV1, GNAO1, CEP164, MDM4, ESR1, NOX4, COL21A1, EFEMP1, SH2B3, HYDIN, CEP152, TNRC6B, C1orf167, GATA2, CACNA1D, THSD4, SLC4A4, TP53, CDK6, SLC17A3, TSBP1, SLC39A8, ACHE, IGFBP3, PITPNM3, CDH13, BTN3A3, TRAPPC9, SLC22A5, ELP6, ERG, FCSK, STAT3, ANKFY1, SLX4IP, FN1, POC5, FBLN5, PRKCE, CSNK1G3, SDCCAG8, MYH6, VARS1, RYK, MRC2, ADCY3, JCAD, MRPL20
Column: NIHMS1511350-supplement-2.xlsx-ST2b-Unnamed_9
Caption: and non-Hispanic Native Americans representing 18.8%, 6.7%, 0.77% and 0.85% of the population respectively (**Supplementary Table 1**)

Genes (158): LSP1, FGF5, ACCSL, MLIP, CASQ2, HHIPL1, MET, WNT7A, PDGFRA, NOTCH3, FHOD3, SLC20A2, PLXNC1, CYP51A1, WWP2, NOX4, TCF7L1, TNRC6A, ZNF318, CEP68, SNX19, HSD17B1, ARL17A, HYDIN, TRIM59, MYO1C, CYTH1, NMT1, CCND2, NAV1, AIG1, PLCE1, CEP120, PDE1A, MRC2, FBLN5, CEP164, ZNF638, COL4A1, LHFPL2, BMP6, FCSK, TCEA2, THSD4, FHL5, PALLD, PODXL, GATA2, RABGAP1, ITIH1, TCF7L2, CDKN2C, ARVCF, CTNND1, KCNJ11, PECAM1, EBF1, KCNK3, LPXN, HOXC4, KMT5A, NBEAL1, CDH13, ERG, DOT1L, HEMK2, UPF3A, PAPPA2, NT5C2, GCK, GTF2B, FGD5, GEM, TWIST1, MAP9, NPR3, SLC4A7, SRCAP, COL21A1, FN1, FNDC1, POC5, AGPAT1, NUP160, ZNF827, SCAI, SIPA1, ZFAT, DDI2, GATAD2A, KIAA0753, CCDC141, EFEMP1, SPSB1, TNRC6B, FES, JPH2, PRKAG2, MYBPC3, ARHGAP24, NPPB, SDCCAG8, ULK4, HIVEP3, CREB5, FHL3, AGAP5, CFDP1, PGBD1, FLNB, BCAS3, FAF1, PRKCE, ESR1, MYH11, H2AC6, MCF2L, FER, GOSR2, JCAD, PHACTR1, TP53, NFKBIA, TRIM8, INSR, DNMT3B, AKAP7, TRAF1, TNF, ASAP2, MORF4L1, NME7, SLC24A3, SUGCT, TMEM270, ATP2B1, HGFAC, CDK6, CACNB2, LARP4, MEI1, TRIM47, TERF2, FBN1, CASZ1, IDH2, PLXDC2, LDAH, SYT13, TGFB1, RBM25, ABHD17C, TRAPPC9, MYH6, P3H4, POLR2L, FBN2, FADS2
Column: NIHMS1511350-supplement-2.xlsx-ST2c-Unnamed_9
Caption: and non-Hispanic Native Americans representing 18.8%, 6.7%, 0.77% and 0.85% of the population respectively (**Supplementary Table 1**)

Genes (101): SPRY4, CCDC33, PPM1E, APOE, ZNF618, MEIS1, PDE8A, NSD3, UHRF1, UBASH3B, PHTF2, ERAP1, C1orf21, PBX3, ARHGEF26, COL4A4, ZDHHC18, TGFB2, ASXL3, OAF, ARHGEF25, KLHL38, BCAS3, MPPED2, DUSP16, BMPR1B, PDGFC, INPP5A, UBE2I, LIMD1, TSHZ1, TFCP2L1, PRXL2A, COBLL1, SORCS3, TSNARE1, MAST4, NRG4, FGF8, RCC1, PLIN2, NCOA7, BANK1, MARK3, HTRA1, CNRIP1, CADM2, GIP, ANO1, RAD52, ZMYND19, SGIP1, AGT, FAM193A, MEX3C, PIP5K1B, CREB3L1, FYN, PPP2R2D, RDH10, MLLT3, KAT2B, TMEM165, UMODL1, ATG7, WASF2, HSPA12A, CENPP, LIN54, PPP1R1C, TBC1D19, PNKD, NRXN1, RARRES1, TMEM87B, MEF2A, CCDC30, TMEM108, RXFP2, CDKL1, ADCY9, HMGA1, MSRA, SMCR8, GIPR, ACVR1C, LTBP2, ITGA9, AKAP13, SZT2, LCORL, HTR4, CNEP1R1, ADK, CDKAL1, FAM174B, YES1, ZNF208, TCF4, RGS6, BCL2
Column: NIHMS1511350-supplement-2.xlsx-ST3a-Unnamed_2
Caption: and non-Hispanic Native Americans representing 18.8%, 6.7%, 0.77% and 0.85% of the population respectively (**Supplementary Table 1**)

Genes (95): SLC26A7, CKAP5, AKAP13, SYT1, FHL2, GRM4, ATP8B4, STEAP2, RNF122, PDLIM5, RXFP2, EDN1, PBX3, SCN10A, CADM2, LRP1, CMSS1, KLB, COL15A1, ASB13, MXRA7, SPTBN4, FAM193A, CCDC30, SOS2, LDB1, KDM4B, LETM2, SGIP1, PHTF2, ABCC9, LIN54, KIF15, S100A4, ATG7, INPP5A, COG5, CDKAL1, TCF4, GPATCH8, CLEC16A, HAUS6, SETD6, NEURL3, ACTA2, YAP1, PDE3A, GARRE1, MARVELD3, BNIP1, IL6, ITGA1, FAM174B, NDUFAF6, SGCD, FOXD1, LRCH1, AHDC1, RNF126, SKAP1, QSOX1, H1-7, ZBTB7A, MTNR1B, POGZ, PDGFC, LTBP2, DRC2, SUPT6H, UBE2I, CCN1, BDH2, COBLL1, CENPP, MSRA, PHACTR4, APOE, GMDS, TTLL6, SGMS1, PPP4R2, CCDC197, AKR1A1, COPRS, GOLGA4, KIAA1755, PSMG2, ITGA9, ZNF618, CDKN1A, GDF5, FTO, COL6A1, RREB1, CDK14
Column: NIHMS1511350-supplement-2.xlsx-ST3c-Unnamed_2
Caption: and non-Hispanic Native Americans representing 18.8%, 6.7%, 0.77% and 0.85% of the population respectively (**Supplementary Table 1**)

Genes (25): CARF, INPP5B, CSNK1G3, TRIM36, ADK, ST7L, EXOC3L2, SPTBN4, THADA, C4A, INSR, PDE3A, IGF2, SKAP1, SH3PXD2A, CACNB2, CEP120, CDKL1, FNDC1, HLA-B, PHACTR1, EIF4A1, NAV1, BCAS3, VCL
Column: NIHMS1511350-supplement-2.xlsx-ST4-Unnamed_2
Caption: and non-Hispanic Native Americans representing 18.8%, 6.7%, 0.77% and 0.85% of the population respectively (**Supplementary Table 1**)

Genes (24): KCNH4, HOXB7, STN1, TP53, THBS2, HAAO, APOE, H1-7, AGAP5, CDKL1, SNTG1, LSP1, MOV10, RXFP2, MSH5, INSR, PLD3, TRIM36, TBX2, NAV1, CACNB2, NBEAL1, FNDC1, SF3A3
Column: NIHMS1511350-supplement-2.xlsx-ST4-Unnamed_14
Caption: and non-Hispanic Native Americans representing 18.8%, 6.7%, 0.77% and 0.85% of the population respectively (**Supplementary Table 1**)

Genes (8): NOX4, NHERF2, PHC3, GEM, NPPA, DBH, PDE3A, COL21A1
Column: NIHMS1511350-supplement-2.xlsx-ST6-Unnamed_2
Caption: and non-Hispanic Native Americans representing 18.8%, 6.7%, 0.77% and 0.85% of the population respectively (**Supplementary Table 1**)

Genes (19): WASHC2C, NIN, MYEOV, NHERF2, UGT2A1, EPC2, ZNF33B, MBD5, COL21A1, PFKM, TMEM100, EBF1, NOX4, SOX6, AP3D1, TRAF7, FAT3, NPPA, SLC13A1
Column: NIHMS1511350-supplement-2.xlsx-ST7-Unnamed_2
Caption: and non-Hispanic Native Americans representing 18.8%, 6.7%, 0.77% and 0.85% of the population respectively (**Supplementary Table 1**)

Genes (483): ARHGEF26, MRPL23, CIB4, TOLLIP, MOV10, TRIM8, USP31, ARHGAP1, FASTKD2, PDE3A, SIN3A, RTF1, SF3A3, TUBA1C, MTMR9, DCAF16, WEE1, SNF8, GATA4, TRIM65, HIVEP3, CLCN6, TMEM60, PSMB7, KCNIP2, CDK5RAP3, PNKD, NME7, BCAR1, GALNT4, AP3M1, CSK, PRDM6, GOPC, HMGA2, UBLCP1, PHACTR4, HECTD4, WBP2, ATP5MC1, MRPL38, MYO9B, JPH2, KIF5B, TRPM7, FRMD8, TNK1, KDM4B, FGF5, RAPSN, PKN2, AGBL2, POC1B, TMEM170A, IRS1, FBXO44, CDH13, ITGB3, SLC2A4, SLC4A7, NDUFS3, MTCH2, PPP1R3B, ROGDI, DEFB134, WNT2B, ZNF589, FBXO6, SEC24C, ATF6B, LRRC37A2, ZNF831, ARHGAP24, COL21A1, GCHFR, MET, RRP1B, PPM1L, CEP68, ISLR2, LMAN1L, COX5A, RERE, INTS2, DVL2, CELA2A, ABCC8, TCF23, TMC6, PIGV, DDHD2, SUFU, MAN2A2, TAGLN, CDKN1C, MUC6, RAD52, NMD3, TEX14, FAM219B, MTHFR, SKA2, MED31, UBE2Z, ACP2, CASZ1, GLG1, UFL1, CALHM2, LY6G5C, TMUB1, CENPP, UBN1, HFE, YES1, MYL4, WWP2, UCKL1, TNKS, OST4, ZNF408, STIMATE, PTPN12, RAMP3, ACE, ALOX15B, RSBN1L, KRTCAP3, FNBP4, TMBIM1, SUGCT, ZSWIM8, KITLG, CGREF1, ADK, NUCB2, EFEMP2, NUSAP1, MRPL35, MRC2, HOXA1, TNS2, CRIP3, PRAG1, FAM174B, PSMC3, HYI, ARMH3, VPS13D, FGF8, KAT2B, ADCY3, CUEDC2, DDB2, TIE1, CTTNBP2NL, PRKG2, NPR3, SRR, SKAP1, RASL11A, ITGB5, NEK10, KANK2, BORCS7, DCAKD, SPINK8, SLC68A1, NME6, C1QTNF4, NOTCH4, TRIM47, NPPB, USP38, WNT3, LIMA1, ADAM11, ABHD16A, HOXC6, PDCD11, ABHD17C, COX14, PHIP, MAPKAP1, KPNA4, KIAA0753, MARCHF10, PLAU, TNFSF13, MYO15A, H4C9, YLPM1, IP6K1, BLK, CDK6, FIBP, ZNF618, NDUFAF4, IGF2, N4BP2L1, ABHD16B, FAM167A, PLEKHJ1, OPRL1, CELF1, FBN2, PRDM8, UBE2J2, BAG6, PHACTR1, GOSR2, PPM1G, AS3MT, ABCC10, TOP3A, HOXA11, CDO1, SLC5A11, EHMT2, ARL17A, CDC16, CIROZ, NDST2, IRAK1BP1, SLC43A1, SLC35E2B, TNNT3, DHRS3, SMARCD1, CHP1, C1orf21, AGAP5, PPM1E, IMMT, CENPO, NOC3L, ADRB1, PTPMT1, NR1H3, ZNF143, PLA2G4F, CADM2, ZBTB4, LTA, ARL3, COL17A1, MAD2L2, IRAG1, NCKAP5L, NT5C2, DOT1L, ZNF75A, PRRT1, ENPEP, KANSL1, RGS6, UBL7, ATP2B1, BCAP29, BEST1, POLI, NADK, SIPA1, SF3B2, SLC43A3, SOX15, GUCY1A1, FAM120B, USP17L2, OAF, CD248, ATG7, LSP1, ARVCF, NEIL1, UNC13D, SHMT1, ASXL2, MAP4, DLG4, TMEM87B, OR10AD1, BTD, ATP1B1, MSRA, VGLL4, CACNB2, CLDN23, AGTRAP, CTPS1, RP1L1, SPOPL, CDK11B, TCEA2, SEMA7A, SCD5, FHL5, HOXC8, MADD, CENPW, CFDP1, CRK, SBF2, SH2B3, RAB10, ASB8, DISP2, NDUFAF3, CHRNB1, SPI1, SLC39A13, ELP6, SLC35G5, H1-7, TBX2, FBXL15, ATF1, CSPG5, TUBB1, MTAP, RNASEH2C, PBX3, SEPTIN12, ZFP91, MYOZ1, SMC4, NMT1, NPEPPS, PLEKHM2, ERI1, WAC, TNNI2, FAM133B, CSNK1G3, NEIL2, POFUT4, DUSP8, NUDT13, SNX32, MYNN, SHBG, ULK4, TRIM59, CERS5, RHOC, SNX11, DDN, BMP3, CAPZA1, SMIM22, REEP1, PRKAR2B, CLDN7, PPRC1, SPTSSB, CFAP70, NUP160, CYP21A2, NPAS4, TMEM63B, TMT1A, PHETA1, ZBTB46, AIF1, HIBCH, OGN, HELLS, FES, HOXC5, USP54, C17orf100, SOX7, SDAD1, SP6, IPPK, F2, IDH2, SP2, RPP25, FEM1C, SFXN2, TAF5, CWF19L2, FDFT1, PPP6C, CBX1, MMS22L, MPI, HEXIM1, XKR6, SIDT2, ACADVL, IFT80, PRKAG1, ARNT2, SF1, ATP6V1G2, DALRD3, AQP5, MFHAS1, DIP2B, ARHGAP42, AGT, CCDC71L, SLC22A7, CDC25A, PPP2R2D, KHK, ARFGAP2, RPRML, MPL, C1orf50, CTDNEP1, OGA, AGPAT1, ZFHX4, ZNF512, EIF2AK4, FBF1, NEURL4, SLK, TCF21, SNX31, LY6G5B, KCNJ11, HMOX2, ULK3, CYP2C19, CPLX3, RGS19, PTRHD1, ARHGEF3, VPS29, SOX6, DNAJC5G, SLC9B1, ADAMTS19, PTPRJ, PAWR, SLC12A2, EGFL8, DDAH2, ACAD10, SCAMP2, TMEM52, AADACL4, MED8, CFAP299, OCIAD1, RXFP2, CTSW, RYK, LSM1, NSF, N4BP2L2, GUCY1B1, SFTA2, CNNM2, FURIN, USP36, NCR3LG1, UPF3A, DRAXIN, LLGL1, KCNK3, CFAP74, TNFSF12, PNPT1, SACK1H, BAG4, LKAAEAR1, ELP5, CCHCR1, ZNF641, DNAJC27, SCAP, WBP1L, PDXK, PITPNM3, SWAP70, GATAD1, HHIPL1, JAZF1
Column: NIHMS1511350-supplement-2.xlsx-ST8a-Unnamed_1
Caption: and non-Hispanic Native Americans representing 18.8%, 6.7%, 0.77% and 0.85% of the population respectively (**Supplementary Table 1**)

Genes (142): FLOT1, PRR3, CEP83, NAV1, ZFP57, ZNF850, APOM, SLC22A17, CCHCR1, CFAP119, CFAP69, ZSCAN31, EHMT2, TUBB1, RNF39, H2BC11, TC2N, TRIM31, ZZEF1, H3C12, TOP3A, OR2H2, PRSS16, KLHL40, NELFE, DST, FES, CITED2, SRRT, DDAH2, ULK4, H4C8, NFKBIL1, PPP1R18, PGBD1, OR2J2, ZSCAN23, H2BC12, FGF5, CSNK2B, CCDC157, CEP170, HLA-C, PRKAR2B, C4A, STX4, SLC22A5, HSPA1L, COL21A1, CCDC71L, JCAD, GPAT2, FLNB, HLA-DQB1, CDC16, ZKSCAN4, P4HA2, NEK10, SLC4A7, SHMT1, BAZ2A, HLA-DMB, HLA-DRB5, KIAA0753, SPATA2L, ZSCAN12, ACHE, GPANK1, MTFP1, ADRA2B, DRAXIN, HLA-DMA, VARS2, NOTCH4, SLC24A3, HLA-DQA1, BTN2A2, SDCCAG8, ANKFY1, IER3, CLIC1, ZKSCAN8, HLA-DPA1, TRIM27, H2AC13, TRIP6, ZNF391, POLR1H, ZNF165, RAB10, FBN1, SMIM19, GIGYF1, BTN3A2, HLA-F, ARMC9, H3C10, HLA-DQB2, HHATL, HLA-DRB1, CERS5, NEMP1, CDH13, THBS2, ZNF184, RNF40, ZSCAN16, MOSPD3, CHMP1A, GNAO1, CDC25A, WWP2, MCM7, POC1B, DPF3, SENP7, MRC2, NME6, PPM1A, DDR1, ITPRIPL1, STEAP2, THSD4, RNF5, TRIM26, CYP21A2, TRIM38, H4C11, H4C9, ZKSCAN3, MDM4, PRAG1, AGER, CLCN6, RPL13, ZBTB22, C4B, GUCY1A1, MOG, TAS1R3, ZSCAN9, H4C12
Column: NIHMS1511350-supplement-2.xlsx-ST8b-Unnamed_1
Caption: and non-Hispanic Native Americans representing 18.8%, 6.7%, 0.77% and 0.85% of the population respectively (**Supplementary Table 1**)

Genes (503): JCAD, NUDT13, ZSCAN31, UBD, NT5C2, ICA1L, STEAP1, CYP21A2, TNK1, SNTB2, ENPEP, GOLGA1, H2AC12, TMEM258, NOX4, CSNK2B, PRKG2, TOLLIP, TXNDC17, H2BC17, OPRL1, STEAP2, HLA-B, GLG1, KLHL40, HOXB2, CFAP69, ZKSCAN3, APOE, GOSR2, CARF, HLA-DQA2, NEK10, BCKDK, PTPRJ, HAUS6, ARHGAP42, PTGES3L, H4C11, RANGAP1, ABHD17C, ZSCAN9, PDCD11, MKKS, LY6G5B, AMH, ZSCAN16, ABHD16B, HLA-DQB2, CLCN6, POLR2L, CELA2A, SUFU, BPNT1, LIMD2, TNRC6B, SP6, ZNF184, TBC1D23, SREBF2, CENPP, NAV1, FNDC10, ARPC5L, CFAP119, B9D2, FGD6, QSOX1, NOTCH4, TFR2, CDH13, ESR1, LAMC1, PDLIM5, CNNM2, DDI2, CDK6, ZFYVE1, CUEDC2, GPAT2, CRK, CYP17A1, ZFP91, HMGN4, HLA-F, NEXN, PRSS16, UPF3A, UQCC1, BORCS7, SENP1, UBE2J2, KAT2B, CEP120, ABCC8, MET, RAMP3, RNF40, CEP164, GUCY1B1, SUGCT, SDCCAG8, NEURL4, MRC2, COL9A2, TCF19, LY6G5C, SLC22A7, HOXC5, FAM149B1, EIF6, C17orf100, CHRNB1, SLC35E2B, PBX3, HLA-DPA1, SYPL1, ARVCF, ZSWIM8, PRR14, AGPAT1, MTHFR, ZNF618, LDAH, NPR3, GDF5, BTN3A2, COMMD7, MUC6, UCKL1, GATAD1, ZFHX4, MYO1C, EDNRA, RXFP2, WNT9B, ZBTB22, AGMAT, H2BC12, YAE1, TAS1R3, FGF5, ZNF165, MTF1, ARHGAP24, SH3BP2, TSSK6, ACP2, SLC68A1, TBX2, TRIM27, DIP2B, RNF5, NDUFA13, MANSC4, PSMB9, SLC16A13, DDB2, GJA1, ABCF1, RNFT1, ITPRIPL1, CSNK1G3, SCAND3, INO80E, TMEM60, PEX1, GFAP, SIPA1, SACK1C, MYOZ1, IER3, DPF3, RNF214, LY6G6C, LTBP2, PLAU, MCM7, THSD4, MYNN, ZDHHC5, MYL4, ASB8, CCDC71L, USP36, TAP2, ZMAT2, ITGB3, FAM167A, SLC12A9, BAG6, DOT1L, POU5F1, HHIPL1, CEP83, HEXIM2, SIGLEC15, EML1, TXN, AFAP1, SLC2A4, TRIM59, NNT, HMGA2, RPLP2, PFN2, TC2N, VCL, ASTL, NME7, TCEA2, ASB16, WBP1L, AS3MT, SRRT, MORF4L1, KLHL42, YJEFN3, CAMK2B, FAM133B, MAN2A2, TNFSF12, FAM117B, PHACTR1, TMEM127, CORO2A, TAX1BP1, GUCY1A1, CELF6, TRIM38, GABARAP, SLK, HAPLN4, KANSL1, NMT1, EFEMP2, HLA-DMA, CWF19L2, ADAMTS7, TMEM106C, SLC20A2, PRKAR2B, CELA2B, OCIAD1, MSH5, ATP2B1, SF3A3, DCAF16, MED31, YWHAE, C1orf50, CEP68, NCR3LG1, AP3D1, H2BC11, ZKSCAN4, HLA-DRA, TNNT3, HLA-DQB1, MYH7B, ATF6B, NUCB2, APOM, DYSF, NPPB, CRIP3, BCL7C, CBX1, NR1H3, RPRML, HHATL, FER, GJC1, FBN2, ERGIC3, KCNJ11, CEP250, NPEPPS, DNMT3B, SLC43A3, SCAND1, FAM120B, COL17A1, FBXL15, STX4, CIAO1, INSR, HLA-DRB5, H4C12, SLC5A11, DPT, KDM4B, USP8, LKAAEAR1, MPDU1, IRS1, THBS2, N4BP2L2, CIB4, HOXB3, ZFP57, KANK2, MLH1, GPR155, NDST2, ADRA2B, C2, RAPSN, OGA, TNNI2, CRACR2B, SLC4A7, SETBP1, TRIM8, NSF, POFUT4, HLA-DQA1, NEMP1, AIF1, KHK, FADS1, CD46, CEP152, ACHE, WWP2, LRRC37A2, SCAI, OLFML2A, FURIN, EHMT2, MOSPD3, RABEPK, PRR3, TLN2, PALLD, MRTFA, ZSCAN12, EFEMP1, LRRFIP2, PSMB7, ACTR1A, HROB, FNBP4, CLIC1, GPANK1, BCAR1, TRAF1, CCS, ITGA9, SP2, ZNF638, PSORS1C1, ULK4, AP3M1, IDH2, PRDM6, MED19, LST1, TMUB1, BACE1, OR8S1, ZNF641, NUP160, BAIAP3, DISP2, WHR1, HLA-DPB1, SNX11, STEAP1B, AIPL1, ELP5, PSD, EFCAB13, CFDP1, HLA-DRB1, PRKAG1, ADGRE1, TRIP6, ANKIB1, IGFBP3, PGBD1, DCAKD, TCF7L2, GTPBP10, ANKRD65, FBN1, MADD, INPP5B, CCDC181, DDX19B, C4B, PLEKHJ1, PPP1R18, ZNF438, GAL3ST4, DNAJC5G, ZSCAN23, JAG1, HSPA1B, MPIG6B, JAZF1, H3C10, SLC39A13, ABHD16A, SLC22A17, FAM222B, SAPCD1, KYAT3, UTP11, MAPKAP1, G6PC3, KIAA0753, CILP2, CALHM2, HLA-DMB, OST4, KIF5B, NQO1, TCF7L1, PHF23, SLC24A3, USP54, SKAP1, PNPO, CASQ2, COL21A1, ARL3, PITPNM3, GAPVD1, SEC24C, H4C8, ARHGAP1, CD151, CDK5RAP3, H1-7, FHL3, AGAP5, CDC16, POFUT3, H2AC13, ZBTB4, SFXN2, C4A, WNT3, IPPK, ZNF512B, HEXIM1, DGKQ, CRISPLD1, GCK, OR2J2, FES, BRD4, SYNGR1, EPO, RNF39, FAM187A, SAXO1, ATP6V0A1, ATP1B1, HFE, SSRP1, INTS2, GIGYF1, ANKRD36C, RABGAP1, GNL3, VAC14, ACADVL, SYT13, ITGAM, ADK, HES4, SMIM19, HDDC2, LSP1, GPSM3, BOLA1, BCAP29, APH1B, NBEAL1, ADAMTS8, ABI2, TAF5, CCHCR1, SLX4IP, RGS19, PPIC, DDAH2, ARL17A, DDN, PHACTR4, ZSCAN26, H4C9, FLOT1, OR10AD1, B3GALT6, AGER, PRG2, FNDC1, CIROZ, PPP6C, TMEM170A
Column: NIHMS1511350-supplement-2.xlsx-ST8c-Unnamed_1
Caption: and non-Hispanic Native Americans representing 18.8%, 6.7%, 0.77% and 0.85% of the population respectively (**Supplementary Table 1**)

Genes (28): FES, POC1B, CGREF1, GTPBP10, SLC35E2B, CD151, PKN2, CDC16, OAF, NMT1, SLC4A7, RAB10, SRR, HOXB2, TRMT112, RPS6KB2, NME6, ACHE, SKAP1, CUEDC2, SFXN2, HAUS6, PSMC3, CDC25A, CLCN6, B3GALT6, SF3B2, CEP68
Column: NIHMS1511350-supplement-2.xlsx-ST10-Supplementary_Table_10_Expression_of_genes_from_mouse_scRNA-seq_in_human_kidney_from_the_Human_Protein_Atlas
Caption: and non-Hispanic Native Americans representing 18.8%, 6.7%, 0.77% and 0.85% of the population respectively (**Supplementary Table 1**)

Genes (24): EDNRA, GJA1, PLEKHA7, CYP2C19, FBXL19, CFDP1, CAPZA2, NT5C2, ACE, GUCY1A1, PYY, AGBL2, PLEKHG1, GCK, KIAA0753, NPR3, MYO9B, IGFBP3, FBN2, ADRB1, CASZ1, KDM5A, APOA1, CACNB2
Column: NIHMS1511350-supplement-2.xlsx-ST11-Unnamed_9
Caption: and non-Hispanic Native Americans representing 18.8%, 6.7%, 0.77% and 0.85% of the population respectively (**Supplementary Table 1**)

Genes (60): MAP4, PRDM6, CYP2C19, ZNF318, FBXL19, PPP6C, IDH2, NAB1, NT5C2, CD3D, HIVEP3, HECTD4, ZKSCAN1, SVEP1, FAM186B, PLEKHG1, NPR3, SRFBP1, MTERF1, PRPH2, FES, BAG6, BAK1, PLCD3, ESR1, TRIM36, GNB1, PPL, CRACR2B, DOT1L, PYY, UFL1, ARVCF, SWAP70, CRK, KIAA0753, NHERF2, ATXN2, FBN2, KANSL1, NME7, AGBL2, APOA1, PLCE1, GCK, GOSR2, TRPM7, SMG6, TP53, IP6K2, COX14, PBX4, MUC3A, CPLX3, CTNND1, CEP164, TNXB, LRRC10B, CAMKV, PAX2
Column: NIHMS1511350-supplement-2.xlsx-ST12-Unnamed_9
Caption: and non-Hispanic Native Americans representing 18.8%, 6.7%, 0.77% and 0.85% of the population respectively (**Supplementary Table 1**)

Genes (42): IGFBP3, ZBTB4, ACE, SH2B3, NPPB, RAD52, HSPA1L, GUCY1A1, EDNRA, ITGAM, ACP2, ADRB1, BCAR1, TCF7L2, NPR3, PSMB9, FLOT1, KCNJ11, CYP21A2, LST1, GUCY1B1, ADRA2B, PPM1A, CLCN6, RPL13, HLA-B, MADD, YES1, GFAP, MAP4, SBF2, BAG6, PDE3A, ARVCF, GJA1, DALRD3, FES, CHRNB1, TUBB1, AGT, DDR1, CACNB2
Column: NIHMS1511350-supplement-2.xlsx-ST13-Supplementary_Table_13_Genes_that_are_significant_by_S-PrediXcan_are_targeted_by_a_drug_and_that_have_an_ADE_involving_hypertension_or_hypotension
Caption: and non-Hispanic Native Americans representing 18.8%, 6.7%, 0.77% and 0.85% of the population respectively (**Supplementary Table 1**)

Genes (36): PYY, ARVCF, SOX6, PLEKHA7, IP6K2, MAP4, ADRB1, PECAM1, TP53, HECTD4, KIAA0753, CACNB2, NPR3, GJA1, CASZ1, CFDP1, MTHFR, GUCY1A1, MRC2, PLCD3, ATXN2, BAG6, EDNRA, CAMKV, KDM5A, FES, ACE, FBXL19, TCF7L2, IDH2, IGFBP3, KANSL1, AGBL2, SWAP70, TNXB, BAK1
Column: NIHMS1511350-supplement-2.xlsx-ST13-Unnamed_9
Caption: and non-Hispanic Native Americans representing 18.8%, 6.7%, 0.77% and 0.85% of the population respectively (**Supplementary Table 1**)

Genes (169): MTAP, GFAP, GUCY1B1, POU5F1, FADS1, NT5C2, ZBTB4, HLA-B, CYP21A2, C4A, HMOX2, ENPEP, CCHCR1, DHRS3, SRR, CTPS1, CHRNB1, THBS2, FLOT1, CYP17A1, NPR3, ADRA2B, MAP4, AGT, TAP2, IDH2, NMT1, CDO1, BCKDK, SHMT1, HLA-DRA, LTA, MYO9B, NPPB, MET, KCNJ11, ABCC10, HLA-DQA1, EHMT2, MPI, ARL3, INSR, SHBG, NPEPPS, DDAH2, P4HA2, TUBB1, CDK6, BRD4, ITGAM, CLCN6, UCKL1, AS3MT, PSMC3, HLA-DRB1, DALRD3, CAMK2B, NDUFA13, BACE1, IRS1, TIE1, EPO, NDUFAF3, CD248, EDNRA, SUFU, PSMB7, PDXK, FDFT1, TRPM7, PFN2, GJA1, NDUFAF4, RXFP2, AMH, KAT2B, PPM1A, HSPA1L, FES, CYP2C19, AGER, SLC22A7, BAG6, BLK, NNT, PKN2, PNPO, NDUFS3, ESR1, IGFBP3, PLAU, NR1H3, MADD, RPL13, STX4, PRG2, OPRL1, SLC5A11, MRTFA, ABCC8, APOE, IGF2, JAG1, SLC22A5, HFE, ITGB5, MPL, NSF, TXN, TAGLN, HLA-DQB1, TNFSF13, ACE, KYAT3, HLA-DRB5, NQO1, F2, CSK, GCK, SLC2A4, MAPKAP1, ATP1B1, LST1, ADK, MLH1, RAD52, YES1, C4B, PRKAR2B, PSMB9, TNNI2, RAMP3, SBF2, KCNK3, CACNB2, SH2B3, FURIN, TUBA1C, NEIL1, BAIAP3, PDE3A, TNNT3, TCF7L2, HAPLN4, OGA, ADRB1, ARVCF, CSNK1G3, ACHE, INPP5B, ITGB3, ACP2, SLK, PPIC, DOT1L, CDK11B, APH1B, SLC12A2, DDR1, MTHFR, GUCY1A1, BCAR1, COX5A, WEE1, MYH7B, NOTCH4, CDKN1C, DLG4, HIBCH
Column: NIHMS1511350-supplement-2.xlsx-ST14-Supplementary_Table_14_Gene-drug_relationships_for_all_significant_S-PrediXcan_genes
Caption: and non-Hispanic Native Americans representing 18.8%, 6.7%, 0.77% and 0.85% of the population respectively (**Supplementary Table 1**)

Genes (9): NHERF2, NPPA, RRAS, PHC3, PDE3A, DBH, NOX4, GEM, COL21A1
Column: nihms-1511350.nxml--Gene
Caption: predicted gene expression, single-cell sequencing expression enrichment, and drug query and highlight noteworthy genes (**Table 3**)  Converging evidence across analysesADKRXFP2IntergenicSLC39A13AGPAT1CNNM2ARVCFNME7CEP164TNFCFDP1CDC16MAP4CEP68CLCN6COL21A1FESNMT1GUCY1A3NOVNPR3GOSR2TCEA2GTF2BATP2B1AF086203SWAP70FBN2SLC4A7SMG6ZNF831

Genes (28): CLCN6, SWAP70, CEP68, ZNF831, NME7, TCEA2, CFDP1, MAP4, GOSR2, TNF, SLC39A13, FBN2, CEP164, ATP2B1, NPR3, CNNM2, FES, GTF2B, COL21A1, SMG6, ARVCF, AGPAT1, NMT1, CDC16, SLC4A7, GUCY1A1, RXFP2, ADK
Column: nihms-1511350.nxml--Nearest_Gene

Paper: PMC6365102
